Paper: PMC8559308
Source: Rummagene, which extracts columns of genes from supplementary tables. Genes are given as human symbols even where the study used another organism, and not in the table's order.

Column: bsr-41-bsr20211865.nxml--Highly_interacted_genes_and_number_of_interactions
Genes (7): CDH23, PCDH15, UBC, SOX2, MYO7A, HGF, RAC1
